Paper: PMC12056120 (part 2 of 2)
Gene lists read by software from the paper's tables and supplementary files (Rummagene). Names were converted to human gene symbols, whatever the organism studied; row order is not kept.

Column: 41598_2025_99258_MOESM3_ESM.xlsx-Sheet1-MCFS_feature_list
Genes (712): A4GALT AAK1 ABCC8 ABHD16B ABHD2 ACBD6 ACIN1 ACKR5 ACLY ACOX2 ACOX3 ACSF2 ACSS1 ACSS2 ADARB2 ADCY9 ADI1 AEBP2 AFF3 AGAP3 AHNAK2 AK5 AKAP13 ALCAM ALDH1A3 ALDOA ALPK3 ANAPC5 ANK2 ANKRD11 ANKRD33B ANKRD42 ANKS1A ANKS1B AOPEP AP5S1 APPBP2 AQR ARFGAP2 ARGFX ARGLU1 ARHGAP12 ARHGAP33 ARL15 ARL4D ARL6 ARMC5 ASB8 ASIC2 ASNSD1 ATG4C ATP10B ATP6V0D1 ATP6V1F AXL B4GALT2 BAD BBS2 BCAS2 BCL11B BCL2 BEND2 BLOC1S5 BMERB1 BMP8A BRDT BRIP1 BSN BTC C18orf21 C1RL C1orf21 C20orf96 C2CD3 C9orf40 CACNA1C CACNA1I CALD1 CAMK2B CARS2 CASR CATSPERQ CBX7 CCDC116 CCDC12 CCDC33 CCDC57 CCDC85C CCDC93 CCL20 CCL27 CCN5 CCNB1 CCPG1 CDH23 CELF3 CENPN CEP152 CEP68 CERKL CFAP298 CFAP410 CHD6 CHID1 CHIT1 CHLSN CHMP2B CHST8 CHTF8 CHUK CIMAP2 CLDN12 CLIC6 CLK2 CLN5 CLN8 CLSTN1 CNBD2 CNNM4 CNOT8 COA1 COG3 COL11A2 COL6A2 COMMD10 COMMD9 COQ2 CORO2B COX10 CPNE6 CREG2 CRYBB1 CRYL1 CSRNP2 CTBP2 CTNNA3 CTNNBL1 CUL3 CXADR CYFIP1 CZIB DBF4B DCAF4 DDX39A DDX4 DDX42 DDX52 DEXI DGLUCY DGUOK DHX15 DHX38 DIP2A DIP2C DLGAP1 DLL1 DMAC2 DMTF1 DNAAF5 DNAH10 DNAH17 DNAJB11 DNAJC27 DNMT3B DPF3 DPH6 DRG2 DTD2 DUS1L DUSP6 E2F1 EFCAB14 EFR3B EHD2 EIF2B3 EIF3A EIF3D EIPR1 ELAVL1 ELFN2 EMC1 EMC9 EMILIN2 ENKD1 ENTPD4 EP400 EPB41 EPC1 EPN3 EPS8 ERBB4 ESYT2 ETHE1 EXOC2 EXOC7 EXT1 EXTL3 EYA3 F2 F2RL3 FAM169A FAM193A FAM194C FAM219B FASN FBLN2 FBRSL1 FBXO10 FBXO21 FBXW8 FHIT FIP1L1 FLCN FLNC FMNL1 FMOD FOXA1 FOXN3 FOXP1 FPGS FRA10AC1 FRMD1 FTMT FUS GAD1 GALNT2 GALNT8 GAN GAREM1 GDF15 GDPD5 GET1 GGACT GLI2 GLMP GMFB GNAS GNG7 GPAT4 GPBAR1 GPR88 GPRC5C GPX3 GRK5 GSK3B GSR GTF2A1 GUCY1B1 GUF1 GZF1 HAPSTR1 HAS3 HCN3 HDAC4 HERC2 HIC1 HIVEP3 HNRNPUL1 HOMER2 HYAL2 ID1 IGF2R IGFALS IGFBP5 IHO1 IL20RA ILF3 IMPA1 IMPA2 ING3 INPP5A IRF9 ITGB4 ITGB5 ITGB8 ITPR1 IVD JADE2 JHY JOSD1 JUP KCNAB2 KCNC1 KCNK12 KCNQ5 KCTD18 KCTD5 KDM2B KIAA0232 KIAA1586 KIAA2012 KIF23 KIF6 KIFC1 KLF13 KLF15 KLF17 KLHDC4 KLHL12 KLHL29 KLHL35 KNDC1 KPNB1 KREMEN2 KRR1 L3MBTL2 LAMA3 LAPTM4B LCA5L LCN2 LDB1 LEKR1 LIMD1 LONP1 LPGAT1 LRP1 LRRFIP1 LRRFIP2 LRRIQ1 LRRK1 LTBP1 LY6K LYN LYPLA2 LYZL4 MAD1L1 MAG MAGIX MAML1 MAML3 MAP10 MAP2 MAP2K4 MAP3K14 MAP7D2 MAPK4 MAPKAP1 MARS2 MATK MATR3 MBD3 MCCC1 MCOLN2 MCOLN3 MCU MDN1 METTL5 MIA2 MIP MLH3 MNMIP1 MOB2 MOB3A MORC1 MPC1L MPPED1 MRFAP1 MSH4 MVP MXD1 MXRA7 MYBL1 MYL12B MYO10 MYO1B MYO7A MYO9B MYOM2 NAA60 NACA2 NAV1 NCAM2 NDEL1 NDUFA3 NECTIN4 NEK2 NEO1 NEURL1 NFATC2 NFIA NFX1 NHERF2 NHSL2 NIBAN1 NIPA1 NIPSNAP1 NLRX1 NOTCH3 NPBWR2 NPHP4 NPR2 NSL1 NTM NTN4 NUCKS1 NVL OAS1 OBI1 OCA2 ODAD2 OGFOD3 OLFML2B OMA1 OPLAH OPRL1 OPTN OR52H1 OSBPL10 OSGIN2 OVCH2 P2RY6 P4HA1 PAK4 PANK2 PANK4 PAPLN PARL PARP11 PCDH15 PCNA PCNX2 PDCD11 PDCD7 PEBP1 PEPD PFKFB3 PFKP PGLS PHF21A PIGH PIK3R6 PKM PLCE1 PLCG2 PLCH1 PLCL2 PLEC PLEKHG6 PLIN1 PLOD1 PLVAP PM20D2 PNKP POC1A POFUT2 POLA2 POLE POLL POLR2B PPIL2 PPM1L PPP2R1A PPP3CA PRDM2 PRKCB PRKCZ PRPF38B PRPF39 PRPSAP2 PRR23A PSD2 PSMD6 PSMG4 PSPN PTK2 PTPN4 PTPRG PTPRN2 QRICH1 QTGAL RAB27A RAB34 RAB35 RAB8A RABEP1 RABEP2 RACGAP1 RAD51B RALY RANBP3 RAP1B RAP1GAP RARG RASA3 RASL10B RASL12 RBM42 RBM44 RFWD3 RFX2 RGS6 RHEBL1 RIMS3 RNASEH2B RNF126 RNF40 RNPEPL1 RPGRIP1L RPL30 RPL32 RPRD2 RPS15A RPTOR RSPH9 RUNX1T1 RWDD4 RXRB S100PBP SAMD11 SAMM50 SCAF1 SCARB1 SCO1 SEC13 SEC14L1 SEC23B SEL1L SENP7 SETD1A SETD1B SGCD SGK1 SGMS1 SGSM1 SH3RF3 SHANK3 SIDT2 SIPA1L3 SIRT2 SLC10A5 SLC12A4 SLC12A5 SLC25A39 SLC25A47 SLC26A2 SLC28A2 SLC37A2 SLC39A14 SLC41A1 SLC41A3 SLC44A2 SLC44A4 SLC45A4 SLC49A3 SLC4A2 SLC5A10 SLC66A2 SLC6A19 SLC6A9 SLC9A9 SLC9D1 SLIT1 SLIT3 SLTM SMARCA5 SMG6 SMPD3 SNAP47 SNAPIN SND1 SNF8 SNRNP200 SNRPB SNRPG SNTB2 SNX29 SOX4 SP110 SPDL1 SPRED2 SPTBN1 SRC SRGAP3 SRRM1 SRRM2 SSH2 STARD7 STAT3 STIM2 STK40 STRIP1 STRIP2 STX18 SUN3 SYCP3 SYN3 SYNE3 TAB2 TAGLN TAOK2 TAOK3 TBC1D1 TBL3 TCAF2 TDRD12 TDRD6 TEP1 TEX12 TEX14 TEX264 TFDP1 TFDP2 TFG THBS3 THOC1 THOC2 TIAM1 TIGAR TIGD3 TIMELESS TJP2 TLE2 TLE4 TLL2 TMCO4 TMEM108 TMEM219 TMEM230 TMEM67 TNFAIP2 TNFRSF10D TNFRSF25 TNKS2 TNPO2 TNRC6A TNS3 TOLLIP TP53INP1 TPX2 TRAPPC9 TRIB3 TRIM11 TRIP4 TRPV1 TSLIG3C TSPAN9 TTC32 TTR TTYH3 TUB TULP2 TXNRD1 TYK2 UBAC2 UBE2F UBE2G2 UBTF UBXN6 ULK1 UNC5A UNC80 UNKL USF3 USP24 USP33 VCL VEPH1 VPS33A VPS53 VPS54 WDCP WDFY4 WDR27 WDR36 WDR4 WDR59 WDR70 WDR90 WNT10B WNT11 WNT5A WSCD1 XRN1 YEATS2 YIF1A YJU2B YLPM1 YTHDF2 YY1 ZAP70 ZBED11 ZBED4 ZBTB9 ZC3H13 ZC3H3 ZC3H8 ZDHHC5 ZEB2 ZFAND4 ZFHX3 ZFYVE16 ZKSCAN7 ZMPSTE24 ZNF121 ZNF197 ZNF311 ZNF354A ZNF397 ZNF415 ZNF419 ZNF451 ZNF48 ZNF488 ZNF497 ZNF517 ZNF582 ZNF589 ZNF660 ZNF669 ZNF684 ZNF784 ZSCAN26

Column: 41598_2025_99258_MOESM4_ESM.xlsx-Sheet_1-Genes_in_three_sets
Genes (105): ADI1 AK5 ANK2 ASNSD1 ATG4C B4GALT2 BMP8A BRDT BSN C1orf21 CASR CCDC12 CCDC93 CCL20 CERKL CHIT1 CHMP2B CUL3 CZIB EPB41 ERBB4 EYA3 FAM193A FHIT FOXP1 GALNT2 GLMP GPBAR1 GPR88 GUF1 HCN3 HDAC4 IHO1 ITGB5 ITPR1 KCNK12 KCTD18 KLF15 LEKR1 LIMD1 LTBP1 LYPLA2 LYZL4 MAML3 MCCC1 MRFAP1 MSH4 MXD1 NAV1 NECTIN4 NPHP4 NSL1 NUCKS1 NVL OLFML2B OMA1 PARL PLCL2 PLOD1 PPM1L PPP3CA PRKCZ PRPF38B PRR23A PSMD6 PTPRG QRICH1 RBM44 RPL32 S100PBP SAMD11 SEC13 SENP7 SGCD SH3RF3 SLC41A1 SLC45A4 SLC49A3 SLC6A9 SNAP47 SNAPIN SP110 SPRED2 SPTBN1 SRGAP3 STRIP1 TMCO4 TRIM11 TSPAN9 TTC32 UBE2F UNC80 USP24 USP33 WDCP YEATS2 ZAP70 ZEB2 ZKSCAN7 ZMPSTE24 ZNF197 ZNF589 ZNF660 ZNF669 ZNF684

Column: 41598_2025_99258_MOESM4_ESM.xlsx-Sheet_1-Genes_in_two_sets
Genes (544): A4GALT AAK1 ABHD2 ABI2 ABTB1 ACBD3 ACBD6 ACLY ACOX2 ACOX3 ACSF2 ACSL1 ACSS1 ACSS2 ADARB2 AEBP2 AFF3 AGAP3 AKAP13 ALCAM ALPK3 AMPD2 ANKRD11 ANKRD33B ANKRD42 ANO7 AOPEP APEH ARFGAP2 ARGFX ARGLU1 ARHGAP12 ARHGAP15 ARHGAP33 ARHGEF10L ARID1A ARL4D ARL6 ARMC5 ATP2B2 ATP6V0D1 ATP6V1F B3GNT2 B3GNT7 BAD BBX BCAS2 BCL11B BCL2 BEND2 BLOC1S5 BLZF1 BMERB1 BRIP1 BTC C18orf21 C20orf96 CACNA1C CACNA1I CAD CALD1 CAMK2B CAPN8 CARS2 CASP8 CBX7 CC2D1B CCDC116 CCDC33 CCDC57 CCDC85C CCN1 CCN5 CDH23 CELF3 CENPN CEP152 CEP44 CEP68 CHD6 CHID1 CHLSN CHST8 CHTF8 CIMAP2 CLDN12 CLDN18 CLK2 CLPTM1L CMPK2 CNBD2 CNIH4 CNNM4 CNOT8 CNTN4 COA1 COG3 COL11A2 COL6A2 COL9A2 COMMD10 COP1 COQ2 CORO2B CPNE6 CREG2 CRYBB1 CSMD2 CTNNA2 CTNNA3 CTNNBL1 CYFIP1 DCAF4L1 DCAF8 DDX52 DENND4B DEXI DHRS3 DHX15 DHX38 DIP2C DLGAP1 DLL1 DMAC2 DNAAF5 DNAH1 DNAH17 DNAJB11 DNAJC13 DNAJC27 DOCK10 DPF3 DRG2 DTD2 DUSP6 DYNC2LI1 E2F1 E2F2 ECT2 EFCAB14 EFR3B EHD2 EIF2AK2 EIF2B3 EIF3A EIF4E EIPR1 ELAVL1 ELFN2 EMC1 EMC9 EMILIN2 EPC1 EPN3 EPS8 ERI3 ERVMER34-1 ESPN ETHE1 EXT1 F2 F2RL3 FAM194C FAM3D FBLIM1 FBLN2 FBRSL1 FBXO10 FBXO21 FBXW8 FER1L5 FGFRL1 FIP1L1 FLCN FMNL1 FMOD FOXN3 FPGS FRA10AC1 FRMD1 FUS GAD1 GALNT8 GAN GAREM1 GAREM2 GBA1 GGACT GJA5 GLI2 GMFB GNAS GNB4 GNG7 GOLGB1 GPR137B GPRC5C GRB14 GRIK3 GRK5 GSK3B GSR GUCY1B1 GYPC GZF1 HAPSTR1 HDLBP HEATR1 HGFAC HIC1 HIPK1 HIVEP3 HNRNPUL1 HPGDS HSD11B1 HTT HYAL2 IBA57 ICE1 ID1 IFT122 IGF2R IGFALS IGFBP2 IGFBP5 IL17RD ILF3 IMPA1 IMPA2 ING3 INO80B INPP5A INTU ITGA6 ITGB8 IVD JOSD1 KCNAB2 KCNC1 KCNQ5 KCTD5 KDM2B KIAA0232 KIAA1586 KIAA2012 KIF23 KIFAP3 KLF17 KLHL12 KLHL29 KNDC1 KPNB1 KREMEN2 KRR1 LAMB2 LAPTM4B LCA5L LHX6 LIMS1 LONP1 LPGAT1 LRRC8D LRRFIP1 LRRFIP2 LRRIQ1 LYN MAD1L1 MAEL MAGIX MAML1 MAP10 MAP2 MAP2K4 MAP3K14 MAP4 MAP7D2 MAPKAP1 MARS2 MATK MBD3 MCOLN2 MCOLN3 MEMO1 METTL5 MGLL MNMIP1 MOB3C MORC1 MPC1L MTERF4 MTMR14 MUC4 MVP MYL12B MYO10 MYO1B MYO7A MYO9B MYSM1 MYT1L NBAS NDUFA3 NEK2 NEO1 NES NEURL1 NFATC2 NFIA NFU1 NFX1 NHSL2 NIBAN1 NIPA1 NIPSNAP1 NISCH NLRX1 NOTCH3 NPBWR2 NRP2 NTN4 NUDC NUP210 OBI1 OBSCN OCA2 OPLAH OR52H1 OSBPL10 OSGIN2 OTUD3 OVCH2 OXER1 P2RY6 PANK4 PAPLN PARP11 PCDH15 PCNA PCNX2 PDCD7 PDE5A PFKFB3 PFKP PGBD2 PHF21A PIGH PIK3R6 PLCE1 PLCG2 PLCH1 PLEC PLEKHG6 PLIN1 POC1A PODXL2 POFUT2 POLA2 POLN POLR2B PPIL2 PPP2R1A PRDM16 PRDM2 PRKCB PRPF39 PRPSAP2 PSPN PTH1R PTK2 PTPN4 PTPRN2 QDPR RAB27A RAB35 RAB3GAP1 RAB43 RAB8A RABEP1 RACGAP1 RANBP3 RAP1B RAP1GAP RARG RASA3 RASL10B RERE RFWD3 RFX2 RHEBL1 RIMS3 RNASEH2B RNF126 RNF4 RNF40 RNPC3 RNPEPL1 ROBO2 RPGRIP1L RPL11 RPL30 RPRD2 RPS15A RPTOR RSRC1 RWDD4 SAMM50 SCAF1 SEC23B SETD1A SETD1B SGK1 SIDT2 SKI SLC10A5 SLC12A4 SLC16A14 SLC22A13 SLC25A39 SLC26A2 SLC41A3 SLC44A2 SLC5A10 SLC66A2 SLC66A3 SLC6A19 SLC9A9 SLIT1 SLIT3 SMARCA5 SMG6 SMPD3 SMYD3 SND1 SNRNP200 SNRPB SNRPG SNTB2 SNX29 SOX4 SP100 SPDL1 SPOPL SPSB1 SRC SRRM1 SRRM2 SRSF11 ST3GAL3 STARD7 STAT3 STIM2 STK39 STK40 STX18 SUCO SYCP3 SYN3 SYNE3 TAB2 TAOK3 TBC1D1 TBL3 TDRD12 TDRD6 TET3 TEX12 TEX264 TFCP2L1 TFDP2 TFG THBS3 THOC2 THRAP3 TIAM1 TIGAR TIGD3 TIMELESS TLL2 TMEM108 TMEM219 TMEM44 TNFRSF25 TNKS2 TNPO2 TNS3 TOLLIP TP53INP1 TRIP4 TRMT10C TRPV1 TSGA10 TSLIG3C TTR TXNRD1 UBAC2 UBE2E1 UBE2E3 UBE4B UBXN6 UGGT1 UNC5A USF3 VEPH1 VILL VPS33A VPS54 WDFY4 WDR4 WDR59 WDR70 WDR90 WLS WNT5A WSCD1 XRN1 YIF1A YJU2B YTHDF2 ZBED11 ZBTB40 ZBTB48 ZBTB9 ZC3H13 ZC3H3 ZC3H8 ZDHHC5 ZFAND4 ZFHX3 ZFYVE16 ZFYVE9 ZGRF1 ZNF121 ZNF311 ZNF354A ZNF397 ZNF419 ZNF451 ZNF48 ZNF488 ZNF496 ZNF497 ZNF517 ZNF784 ZSCAN26

Column: 41598_2025_99258_MOESM4_ESM.xlsx-Sheet_1-Genes_in_one_set
Genes (755): AACS ABCB9 ABCC4 ABCC8 ABCD4 ABCG1 ABHD11 ABHD16B ABHD18 ABR ACAD9 ACIN1 ACKR5 ACOT11 ACOT7 ACTL6A ACTN1 ADAM12 ADAP1 ADAP2 ADCK1 ADCY9 ADK ADSS1 AFG3L2 AGBL2 AGBL5 AHNAK2 AIFM3 AK7 AKAP1 ALDH1A3 ALDH3B2 ALDOA ALPK2 AMN1 ANAPC5 ANK1 ANKRD6 ANKS1A ANKS1B AP2M1 AP3B1 AP3B2 AP5S1 APPBP2 AQR ARAP3 ARFGEF1 ARHGAP22 ARHGAP26 ARHGEF7 ARID1B ARL13B ARL15 ARRDC5 ASAP1 ASB1 ASB10 ASB8 ASF1B ASIC2 ATM ATP10B ATP6V0A2 ATP6V1H ATP9A ATR ATRN ATXN1L ATXN7L2 AXL B4GALT5 BBLN BBS2 BCAS3 BCO2 BFSP1 BICDL1 BLMH BRD3 BRMS1 BRPF3 BRSK2 BTBD9 C15orf40 C1RL C2CD3 C5orf34 C9orf152 C9orf40 CACNA2D2 CACNA2D3 CALCOCO2 CALN1 CAMKK1 CAMTA1 CAND1 CASKIN1 CASKIN2 CASZ1 CATSPERG CATSPERQ CCDC125 CCDC148 CCL27 CCL28 CCNA1 CCNB1 CCNG1 CCPG1 CCR3 CD164L2 CD82 CD8A CDADC1 CDC25B CDH15 CDH19 CDHR5 CDK18 CDYL CEMIP CERS2 CFAP298 CFAP410 CHEK2 CHFR CHN1 CHRDL2 CHUK CILP2 CIMAP1D CLEC16A CLIC6 CLIP3 CLN5 CLN8 CLPSL2 CLSTN1 COMMD9 COMT COPB1 COPZ1 COQ10A COX10 CREB1 CRY2 CRYL1 CSRNP1 CSRNP2 CSTPP1 CTBP2 CTDP1 CTIF CTNNA1 CTNNBIP1 CUX1 CXADR CYP4V2 DBF4B DCAF4 DCAF7 DCTN3 DDX39A DDX4 DDX42 DENND1A DENND1B DENND3 DGKA DGKG DGLUCY DGUOK DHCR7 DHRS7 DICER1 DIP2A DIS3L2 DLK2 DMTF1 DNAH10 DNAJB1 DNMT1 DNMT3B DOCK1 DPH6 DPP7 DUS1L EEFSEC EHBP1L1 EIF3D ELF2 ELL2 ELMO1 EMG1 EMILIN3 EML6 ENGASE ENKD1 ENTPD4 ENY2 EP400 EPHB4 ERBIN ERGIC1 ERO1A ESRRB ESYT2 EXOC2 EXOC4 EXOC7 EXOG EXTL3 FABP6 FADS6 FAM120B FAM168B FAM169A FAM171A1 FAM20B FAM219B FANCL FASN FBXL13 FBXL19 FBXO31 FERMT1 FHAD1 FKBP5 FLNC FOSL2 FOXA1 FOXC2 FOXK2 FOXRED2 FRMD3 FRMD4A FRYL FSTL4 FTMT FZR1 GABARAPL2 GAK GALNT16 GAS7 GATAD2B GDF15 GDNF GDPD5 GET1 GFOD1 GIT2 GLCCI1 GNRH2 GNRHR GORAB GP2 GPAT4 GPC2 GPR75-ASB3 GPRC5B GPX3 GRHL1 GRIN3B GRIP1 GSE1 GTF2A1 GTF3C6 H1-4 HADH HAS3 HDAC1 HEMK1 HERC2 HMGCL HOMER2 HOOK2 HRH1 HSD17B1 HSPH1 HUS1 HYI IFFO2 IFNA5 IFT172 IFT81 IGSF8 IL20RA IL4R INKA2 INO80 INPPL1 INSM1 IPO13 IRF9 ISLR ITGA2B ITGA7 ITGB4 ITPK1 ITSN1 IZUMO2 JADE2 JHY JUP KAT6B KCNC4 KCNIP1 KCNJ15 KCNJ4 KCNK15 KCTD19 KDM4B KIAA0319 KIAA0930 KIF6 KIFC1 KLF13 KLHDC4 KLHL35 KLHL36 KMT2E KREMEN1 KRIT1 KRT35 L3HYPDH L3MBTL2 LAMA3 LARP4 LCN2 LDB1 LDLRAP1 LEO1 LIMK1 LMF1 LONRF2 LRIG2 LRP1 LRRC59 LRRK1 LY6K LYSMD3 MACF1 MAG MAL MAP3K20 MAPK4 MAPK8IP3 MASP2 MATR3 MCC MCCC2 MCF2L MCRS1 MCU MDN1 MED13L MEGF11 METRNL MFAP4 MGRN1 MIA2 MID1 MIP MIS12 MISP MLH3 MLLT1 MMP17 MMRN1 MOB2 MOB3A MOB3C MORC3 MPPED1 MPRIP MRAP MRC2 MRPL1 MRPL34 MRPL47 MRPS15 MSANTD2 MSI2 MSRA MSS51 MTCL1 MTHFD1L MTMR9 MVB12B MXRA7 MYBL1 MYBL2 MYBPC1 MYO18A MYO6 MYOG MYOM2 NAA60 NACA2 NADK2 NAGA NAGLU NCAM2 NCK2 NCOR2 NDEL1 NDRG4 NDUFA12 NEK6 NELFA NFAM1 NFAT5 NFATC1 NFKBIZ NFYC NHERF2 NHSL3 NIN NLRP9 NMD3 NPR2 NR2E3 NSUN6 NSUN7 NTM NUDT16 NUMBL NUP42 NXN OAS1 ODAD2 OGFOD3 OLR1 OPCML OPRL1 OPTN OSTC P4HA1 PACSIN2 PACSIN3 PAK4 PALD1 PAM PANK2 PAQR5 PARD6G PARG PCBP3 PCCA PCNX1 PDCD11 PEBP1 PEPD PGLS PHAF1 PHIP PIGG PIK3AP1 PISD PIWIL2 PKM PLAGL1 PLEKHA6 PLEKHO2 PLVAP PLXNA2 PM20D2 PML PNKP PNMT POLE POLL POMGNT1 POMK POMT2 PPARGC1B PPFIBP2 PPME1 PPP4R3A PPRC1 PPT1 PRMT7 PRR7 PRRC2A PRSS38 PRX PSD2 PSME3IP1 PSMG4 PTGDR2 PTPRS PUS10 QTGAL R3HDM2 RAB11FIP4 RAB25 RAB34 RAB5A RABEP2 RAD51B RAD54L RALGPS1 RALGPS2 RALY RAPGEF1 RASL12 RBM19 RBM42 RBMS1 RBSN RCC2 REEP3 RELA REXO1 RGS6 RGS9 RHBDL3 RHPN1 RIN3 RNASET2 RNF144A RNF185 RNF207 RNF213 RNF44 RPL22L1 RPS12 RPS29 RPS6KC1 RPS9 RRM2 RRP1 RSPH9 RTN4RL1 RTRAF RUFY1 RUNX1T1 RXRB RYR3 SACS SAMD10 SCARB1 SCG2 SCMH1 SCN2B SCO1 SDE2 SEC14L1 SEC24A SEL1L SELENOK SEPSECS SEPTIN7 SERPINB6 SFPQ SFSWAP SFXN5 SGMS1 SGSM1 SGSM2 SGSM3 SH3BP5 SHANK3 SHMT2 SHROOM3 SIGLEC1 SIPA1L3 SIRPD SIRPG SIRT2 SLAMF8 SLC10A7 SLC12A5 SLC12A6 SLC16A1 SLC1A7 SLC22A17 SLC25A28 SLC25A47 SLC26A6 SLC28A2 SLC29A3 SLC35B4 SLC35F3 SLC37A1 SLC37A2 SLC39A14 SLC44A3 SLC44A4 SLC47A1 SLC4A2 SLC4A8 SLC5A9 SLC6A6 SLC9D1 SLTM SMAD4 SMAP2 SMCO4 SMOC2 SNF8 SNRPB2 SNX8 SOHLH2 SP1 SP3 SPATA2 SPATA4 SPATA6 SPG7 SPTB SRRT SSH2 ST6GAL1 STAC3 STK10 STPG1 STRAP STRIP2 STX4 STX6 STX8 SULF1 SUN3 SYNJ2 SYNPO SYNRG SZT2 TAF12 TAF4 TAF6L TAGLN TAOK2 TAP2 TAX1BP1 TBC1D7 TBL1XR1 TBXA2R TBXAS1 TCAF2 TEAD4 TENT4B TEP1 TET1 TEX101 TEX14 TFDP1 TGFBI TGM3 THADA THOC1 THRA TIMM22 TJAP1 TJP2 TLE2 TLE4 TLN1 TMEM144 TMEM230 TMEM266 TMEM67 TMEM70 TMEM94 TNFAIP2 TNFRSF10B TNFRSF10D TNFSF9 TNIK TNRC6A TNS1 TOMM20L TOP3B TP53 TPCN2 TPM4 TPX2 TRAF5 TRAK1 TRAPPC9 TRIB3 TRIM27 TRIM39 TRIM44 TRNP1 TRPM4 TRPV5 TSC22D1 TSNARE1 TSPAN18 TSSK4 TTC19 TTC21B TTC7B TTPAL TTYH3 TUB TULP2 TYK2 TYSND1 UBE2G2 UBIAD1 UBR2 UBTD1 UBTF UHRF1 ULK1 ULK2 UNC119 UNC5CL UNKL UQCC1 UVSSA VAV2 VCL VOPP1 VPS35L VPS45 VPS51 VPS53 VPS8 VRK3 VWA3B WDR26 WDR27 WDR36 WDR75 WNT10B WNT11 WRNIP1 XRCC6 YLPM1 YPEL3 YY1 ZBED4 ZBTB17 ZBTB4 ZDHHC18 ZDHHC7 ZFTRAF1 ZMYM4 ZMYND11 ZNF174 ZNF267 ZNF282 ZNF362 ZNF415 ZNF443 ZNF446 ZNF582 ZNF614 ZNHIT6 ZNRF3
